Paper: PMC10313551
Source: Rummagene, which extracts columns of genes from supplementary tables. Genes are given as human symbols even where the study used another organism, and not in the table's order.

Column: 418_2023_Article_2193.pdf-2-Genea; 418_2023_Article_2193.pdf-6-Genesa
Genes (6): SLC15A3, SLC15A4, CARNS1, SLC36A1, CNDP2, SLC6A6
